Gene lists read by software from the paper's tables and supplementary files (Rummagene). Names were converted to human gene symbols, whatever the organism studied; row order is not kept.

Genes (8): IL4, IL6, IL2, IL5, IL17A, IL13, OCA2, IL10
Column: jis524.nxml--Cytokine

Paper: PMC3666130
